Paper: PMC9286348
Source: Rummagene, which extracts columns of genes from supplementary tables. Genes are given as human symbols even where the study used another organism, and not in the table's order.

Column: SJI-95-0-s001.docx-1-Marker
Caption: flow cytometry labelling panels designed to analyse T cell and myeloid cell subsets (Table. **S1**)  Supplementary Material  Click here for additional data file
Genes (5): CD19, IL3RA, NCAM1, CD14, FUT4
